Source: Rummagene, which extracts columns of genes from supplementary tables. Genes are given as human symbols even where the study used another organism, and not in the table's order.

Genes (53): OSER1, DACH1, MATN2, UBE2C, AURKA, TRPA1, PCNA, KHDRBS3, FITM2, SPTLC3, DTD1, NELFCD, PTDSS1, RNF114, TRMT6, GPCPD1, TTI1, PLAGL2, MYBL2, MTERF3, TOMM34, PIGU, CSTF1, EIF2S2, CDK5RAP1, AHCY, BCAS1, RPS21, FABP4, FAM217B, ATP11A, PCID2, RAE1, WFDC2, MRGBP, LAPTM4B, DSN1, ADNP, CDC25B, EDN3, NOP56, MCM8, CSE1L, RFC3, GINS1, TUSC3, FERMT1, TPX2, RBL1, PFDN4, SDCBP2, CTNNBL1, CST1
Column: pone.0092553.s003.xlsx-Table_S3-Overlapped_Genes-Table_S3_Full_list_of_56_overlapped_genes_following_integration_analysis_of_both_datasets
Caption: 3A and 3B, and a full list of these overlapping genes is presented in **Table S3**  Full list of 56 overlapped genes following integration analysis of both datasets. (XLSX)  Click here for additional data file

Genes (1148): SF3B3, SLC26A3, NR3C2, MYH11, NKRF, RPL36A, SLC16A14, CAPN9, SHMT2, BHLHE41, TKT, HPGD, RNF125, ST6GALNAC1, PLAAT3, ANGPT2, TESC, ENPP2, GNAI1, ORC6, GUCA2A, IQGAP2, PLA2G2A, ELOVL5, DLGAP5, VWA5A, CPNE8, INHBA, ABCC2, WDR35, ANGPTL1, NR2C2AP, ENTPD5, CTPS1, SECTM1, PRPF4, UTP20, CA7, SRPX2, MUC17, KNL1, BCL7A, PDE4D, LRP8, GBP3, EFNA5, NKD1, GUCA2B, HPRT1, CD96, A2M, CWH43, TRAF5, KIF14, EXOSC2, AKR1B10, CALU, PLEKHB1, CNTN3, AHCYL2, CD177, FBXO5, AURKA, GSN, ST3GAL4, CDHR5, KIF20B, MMP3, MMP1, ACTL6A, SLC7A5, BRCA1, TTK, LY6G6D, FGF7, PFDN4, MYOT, HSPD1, NCAPG2, NTAQ1, CCL21, PLAGL2, FXYD5, AREG, KIF23, EMCN, TCF21, IGF2BP3, TMEFF2, B3GALT5, GDA, KHDRBS3, ITGB3BP, ATP8B1, MBTPS2, SCIN, TRIT1, MAP3K20, RPS7, NAA25, CCT3, UBE2C, SLC11A2, ST6GALNAC6, NOC3L, JAML, CSE1L, SSBP1, BTNL3, ANPEP, SLC1A1, OBI1, RPS21, B4GALNT2, NSMCE1, RNF114, SELENBP1, SMCHD1, FCGBP, DNAJB1, BRIP1, CD3E, ZG16, SLC5A6, NEBL, CDC14A, LMBR1, TEX10, CAP2, GPM6B, GTPBP4, TRMT112, AHNAK, ZNF655, CNN1, MAMDC2, SRPRB, LRRC31, TXNL4B, CENPF, BEX4, RAD54B, PDE7B, DCN, NUP93, CD3G, MRPL50, PAQR8, HOMER1, CDK2, NOL10, CYSLTR1, CTSE, FANCB, CAMK2D, NAA10, RPE, CYP3A4, STC1, KLHL6, RNF43, XPO5, PNPT1, GDPD3, PLN, CFH, USP2, TRAT1, CHRDL1, CA1, NIFK, TMEM47, NOB1, DACH1, GRAMD2B, SAMD9, IGF1, PARM1, ADAMDEC1, SMC2, TRIP13, IFITM1, AGR3, TRANK1, TMIGD1, KIF4A, ENOPH1, IL7R, NDC80, CPA3, DMD, MYBL2, PSAT1, MYOCD, DHRS9, ZNF511, ZNF724, TIMM8A, ATP11A, DCAF13, FGL2, SIDT1, HACD3, EXOSC7, POLR3K, ARMC10, AKAP5, ABCA8, CYP2B6, SLC16A9, CNNM2, TFRC, PDE3A, HJURP, EIF3B, MUC2, TLR3, GSTM5, RRM1, MRPS35, SNX24, WDR3, GIMAP4, SSX2IP, FRMD4B, DNAAF11, ARHGAP11A, DPY30, CXCL2, PRIM1, PTCD3, GCG, ERP27, SLC60A1, GEMIN6, GTPBP10, CMBL, CP, SLC51B, CEMIP, HLA-DPB1, FKBP4, ANXA3, SLC6A6, MME, GMPS, HILPDA, PTPN21, LMO3, BRCA2, CKB, CCDC80, IMMP2L, MOGAT2, CEACAM1, POLR1H, MCM3, LAPTM4B, SLC7A11, PAK1IP1, BMP3, ITM2C, TMOD1, PAQR5, GGCT, ELMO1, TCEA3, MUC5B, MT2A, PPIH, HMGCS2, SLAMF7, NIT2, PLCL2, LPAR1, TRIM24, CAPN5, LGALS9B, CR2, TMEM171, RETNLB, KCTD14, MYC, CD44, AKT3, RAD51AP1, GLA, C2orf15, CTNNBL1, FAM217B, CNTN1, PIGZ, SLC26A2, GNAQ, CASP5, FXYD3, GRIN2B, ETFDH, SLC25A32, SLC17A4, PMP2, PRIM2, TENT5C, RSL1D1, PRTFDC1, TRPM6, PCNA, WDR5, WFDC2, CES2, PCID2, CMSS1, SLC30A4, TLCD4, NQO1, HSD17B2, MRPS23, EIF4E3, ZFAND1, DDIAS, PLK4, SPARCL1, PPARGC1A, IARS1, CLCA4, DDIT4, SLC30A10, FAM3D, GTF2IRD1, CLIC5, FMO5, ASNS, STOX1, HSPE1, CDIN1, MORC4, CKAP2, BLM, ADTRP, OSBPL3, CENPW, CPM, RBM28, RFC3, MAP1B, TRAP1, HDAC9, RPGRIP1L, ACSL4, ETHE1, CHRNA5, DDX60, WDHD1, CASZ1, ATP8A1, SLCO1B3, GINS2, IGK, XDH, EVI2B, PLCE1, ALKBH2, P2RY14, ETV4, CASD1, ARRDC4, PNO1, NUP205, VSNL1, RRM2, JADE3, CTSV, ITGA8, CBX3, EMP1, DDX10, NAIP, AKAP19, GPR15, FXYD6, RNASE1, CLIC6, AMPD1, KLRK1, TOP2A, SP140, FIGNL1, SINHCAF, IRAG2, SET, CD53, ROBO2, PRKACB, CKS2, CPSF3, CACNA1D, FOXM1, XPOT, OTOP2, PARPBP, ACTG2, KLRB1, POLD2, SLC9A1, GTF3C3, TMPRSS2, GDPD2, MEP1A, GMFG, EPB41L4A, ANKRD20A1, RGS2, ADNP, MYLK, DOCK8, FBXO25, TAGLN, POLR1F, PUS7, LXN, GPN3, POLR1D, BORA, BEST4, DSCC1, PAPSS2, S100A11, APOBR, VPS35L, TMTC1, NUP37, METTL1, NEGR1, CCL19, POLA1, TAF1D, CDHR2, TUSC3, NHP2, MFAP5, MUC4, MTFR2, LIPH, COL14A1, TNS1, LYAR, GEMIN5, CDK5RAP1, GGTA1, ST7, MSH2, ABI3BP, FFAR4, SORD, SLC9A9, TPH1, PLAC8, ENOX2, TXNIP, ATAD2, ERCC6L, MIF, MAP7D2, JCHAIN, FOXP2, CDC45, DSN1, PROSER1, PRPS1, CADPS, MUC12, PRKG2, IL1R2, SCNN1B, CAMK4, CFAP20, EPB41L3, C3, GSTM2, KAT2B, CDCA7, CLMN, CA12, MTERF3, PDCD2L, ANK2, TIMM50, MTHFD1L, PDCD5, CDH3, PTGDR, CCNYL1, CDA, SPTLC3, CHORDC1, PTPN22, ARHGAP15, COXFA4L3, PACC1, CDK4, TSPAN1, NOLC1, CXCL12, PIGR, IFITM3, TRPA1, MATN2, ABCA5, THRB, HGD, BMAL2, TNS4, FDCSP, DDX39A, PLPP1, DHCR7, TP53INP1, PKIB, RPL26L1, MAPK10, F13A1, HMMR, SGO1, RHBDL2, RAE1, WDR75, CSTF1, GNAO1, MS4A12, ITGA2, GTF2F2, GPSM2, UTP4, SYTL2, SLC2A13, CNTNAP3, RAB27A, BUB1, RAD18, TGDS, LGR5, BIRC3, AOC3, PINK1, KLHDC1, HHIP, TPX2, ADAMTS1, REP15, PLEKHS1, TMEM236, RARRES1, UGT2A3, CCL28, ALYREF, SCD, YEATS4, PRR11, SPAG5, SPC25, DOCK2, CDK8, RFC2, RIOK3, BRINP3, UMPS, ADAM28, CNGA1, PLA2G10, ANO6, UGT1A1, XPO4, CCDC88A, PPP1R12B, NUDT5, SMIM14, CXCL1, CLDN1, GZMA, MMRN1, GINS1, KLF12, BZW2, EBNA1BP2, NABP2, GIMAP5, PPP2R3A, MELK, CHL1, KRT23, MBOAT1, B2M, LGI1, NXPE2, BOD1, MT1M, STIP1, SPART, PLK1, SASS6, SIPA1L2, SLC15A1, MEIS1, SLCO2A1, CD1C, PAG1, DNA2, DPYD, ABCA6, RGS13, PIGU, CKAP5, RBL1, LACTB2, JAM2, COA1, FRMD3, ITM2A, RCN1, KIF15, CTTNBP2, SULT1A2, P3H2, SEMA6A, TMEM41A, PHKA1, OSER1, GPCPD1, KPNA2, POLR1C, GLI3, PADI2, FER1L6, PUS7L, GART, HAUS6, UGDH, PHLDA1, PRKDC, HELLS, NEDD4L, NCAPD2, SND1, TLE4, ABCE1, CSRP1, EREG, GRM8, GPA33, SCN7A, TGS1, EXO1, BIRC5, MCTS1, S100B, ANOS1, WDR43, ZDHHC9, DDX56, HLA-DPA1, SERPINE2, PDE8A, RSPO3, TCN2, NBEAL1, SLC10A5, SULT1B1, BMP5, CFL2, KIF11, SPINK5, MT1X, GNG4, ESM1, BCHE, SLC9A2, DNAJC2, FAP, ASPM, RANBP1, AHSA1, CCT7, ZEB2, HIGD1A, KRT20, ANO5, ABHD3, PJA2, GNE, TLR10, MIER3, MT1G, TDP2, LEMD1, CASQ2, DCLK1, SPP1, FABP4, B3GALT1, LEF1, ITGB8, HKDC1, MAD2L1, MCTP2, MPEG1, MTHFD2, CST1, TRMT6, CA4, INTS13, SEMA6D, SKA3, LMOD1, MRPL17, GNL3, SRI, RPAP3, MASTL, GPX3, CDC6, RCAN2, ZNF146, NUP155, FSIP2, HEPACAM2, ADH1A, CLCA1, RFC4, PLCG2, SPDL1, HOXB13, UBE2S, ZWILCH, ZC3H8, GTF3A, MTBP, SKP2, FBL, BUD23, NUP35, GALNT12, MRC1, MEST, TBC1D4, GNPDA1, SLC4A4, MCOLN2, CD163L1, CPAP, TRIM59, QPCT, CLIP4, UTP14A, NUF2, POLR1B, NIBAN1, STMN2, TMT1A, THNSL1, LGALS9C, ADH1C, FANCI, DKC1, TGFBI, NEFM, BCAS1, CRIP1, GHR, TINAG, BUB1B, NAP1L1, WDR12, CA2, LIMA1, TMEM37, SNTB1, PIWIL1, SEMA3D, PDK4, PDE9A, TUBAL3, SLC25A15, NONO, PCSK5, MACC1, KIR2DL3, NR3C1, PTDSS1, LYRM1, BRIX1, SMPDL3A, ANLN, DPT, NBEA, DCUN1D5, IL2RG, EIF2S2, EDN3, STIL, AK4, EPHX4, SPPL2A, MS4A6A, DDR2, MCM7, CAV1, MMP7, RETREG1, CYBRD1, FABP2, DOCK10, B3GNT7, KCNMA1, CHI3L1, ADGRL3, TIMM9, PROX1, CD52, HPGDS, PLP1, PCMTD2, PHF6, FITM2, SRGN, ANAPC1, PLAAT2, RRS1, PRKAR2B, RUVBL1, IFT38, FYB1, AZGP1, NAT10, MALL, CXCL8, KIF13B, RUBCNL, IL6ST, H3C11, KIF18A, MT1E, FRZB, SLC46A3, KCNA3, ASAH2, HK2, CENPN, MYO1A, NELFCD, RLIG1, RETSAT, FAM162A, TFCP2L1, SLC41A2, STAP1, NOP16, ENO1, UGT2B7, FAM177B, AXIN2, FLVCR2, SAMD9L, OGN, ZZEF1, DST, MT1A, PRDX4, CD74, MTARC2, TMEM97, CHEK1, RPF2, CES3, NOP58, NPY1R, CCDC68, ITGBL1, BTNL8, DAO, NOP56, LGALS2, TFB2M, FZD3, NR5A2, PLSCR4, VSIG2, VRK1, LSM5, POLR1E, PRPS2, OTUD6B, APEX1, ARHGEF6, LPCAT2, GDF15, TMEM68, BCAP31, SELENOI, HENMT1, EZH2, MUC1, SHCBP1, TOX, CCT4, PRMT1, DIAPH3, UBE2T, ATOSA, SNRPF, SYNPO2, JOSD1, NCAPD3, PIK3CG, CKAP2L, PACSIN2, NUP107, GPR15LG, SLC28A2, DEPDC1, MFAP4, NIP7, NME1, CHP2, MT1H, MOB3B, MCM6, NCAM1, AHCY, CFHR1, MT1F, NCAPH, DARS1, PSD3, GLDN, TNFRSF17, USPL1, CEP55, E2F5, DES, RUMY4, HLA-DRA, NUFIP1, NXPE1, IPO5, TXLNG, PAICS, ECT2, CTPS2, PDCD4, CEACAM7, FRRS1, CLDN8, SLC44A4, SDCBP2, CDK1, MCM10, GCNT2, TPD52L2, MKI67, PSMC2, WIPF1, FAS, NOPCHAP1, TOMM34, CCT2, FCMR, TSPAN7, LDHB, SLC39A6, DPEP1, SGK1, FUCA1, DEPDC1B, TCN1, CNNM4, FHL1, CLU, CACYBP, CLIC2, GREM2, NCKAP1L, LCP1, SLC22A3, MND1, NAA15, LGALS4, ADH1B, PMAIP1, TTLL6, PPIL1, MET, ATP2A3, VIP, TOB2, PRC1, PLOD3, AIG1, GAS2, GIMAP7, MTFR1, FABP6, ARL14, SLITRK6, PBLD, LYVE1, RNASEH2A, MXD1, CDC25B, C1orf21, GCNT3, CDC7, ZPR1, KLF4, PRKCB, MCM4, SSBP2, ZBTB7C, SELENOP, SIAE, MGP, CCNB2, COL12A1, LPP, PMP22, ACTA2, TSPAN5, CCL5, PTPRC, CACNB2, CDKN3, TTI1, CIP2A, ATIC, C2, PDE5A, DHRS11, KIF20A, PCBD1, THOC3, PRMT3, POGLUT2, DTD1, SST, IL18, ZC3H12C, FILIP1, NOP2, RACGAP1, CD36, BANK1, HSPH1, TBC1D30, LTV1, PSTPIP2, NCAPG, CAPN13, HLA-DQA1, NUDCD1, SULF1, DNAI4, MRE11, STC2, METTL24, CFAP97, CENPE, NUSAP1, C7, MS4A8, MEF2C, CCL20, LIFR, SCML1, MRGBP, DTL, CDK5, HSD11B2, EXOSC8, SLC39A10, ITLN1, PHLPP2, PUM3, NEK2, NEXN, SI, RNF152, UTP15, DNASE1L3, HHLA2, POLB, ATP6V1F, EDIL3, CCNA2, SCNN1A, CAPN2, SFRP2, NAAA, SYNM, EFEMP1, ABCG2, EMG1, GLIPR2, CCT6A, DGKA, VEGFA, PHLDB2, KARS1, PTTG1, ORC5, PPAT, HEATR1, NXPE4, CREB3L1, CENPI, FERMT1, AARS1, ARHGAP44, GGH, SLIT2, TIMP1, MS4A1, NDC1, AQP8, CCNB1, MACIR, EEF1AKMT1, RMDN2, SCNN1G, UGP2, ENDOD1, SPON1, SCN9A, EPHX2, DDX21, NOL8, RIOK1, LRRC19, CRIPTO, INSL5, MCM8, FMO4, RIPK2, TMEM220, DSC2, APCDD1, PRDX6, NFE2L3, SLC16A7, PRKAA2
Column: pone.0092553.s002.xlsx-Table_S2-Gene_Exp-Unnamed_2
Caption: expressed genes and their corresponding fold-changes in expression and p values are provided in **Table S2**  Full information on gene expression profile of 15 colorectal cancer patients. (XLSX)  Click here for additional data file

Genes (648): GATA5, WFDC10A, MYLK2, CDC25B, CBLN4, IRS2, ZNFX1, BPIFB6, TUSC3, TOX2, ZCCHC3, AHCY, CHRNA4, APMAP, CST7, DEFB128, RPS21, VSX1, SLC2A10, NCOA5, JAG1, ARHGAP40, ZFAT, RASSF2, BCL2L1, LRRN4, RPL7, SPTLC3, COL22A1, SLC12A5, GCNT7, C20orf96, RBM39, COL4A2, L3MBTL1, OSER1, SDC4, NAA20, ABHD12, CBFA2T2, PDYN, TCF15, RPN2, PHACTR3, PABPC1, PIGT, KIF16B, HSPA12B, ZFP64, FKBP1A, BCAS1, TGIF2, CPXM1, CFAP61, DIDO1, ZBP1, MOCS3, KCNS1, DCUN1D2, ADIG, STX16, AGO2, LAMA5, GRHL2, SLA2, NDRG3, PYCR3, PABPC1L, TRMT9B, DGAT1, ANGPT4, GPCPD1, CTCFL, TM9SF4, CHGB, TG, DSN1, MMP24, OCSTAMP, CSTF1, CST5, PPDPF, ING1, RALGAPB, SPEF1, SNX31, GRINA, CIMIP1, TGM2, TRIB3, LAMP5, UBE2C, BPIFA2, ANXA13, MRGBP, TRPC4AP, SPAG1, GINS1, AP5S1, NRSN2, EDEM2, TSHZ2, RIDA, PTGIS, COMMD7, HNF4G, UQCC1, GDAP1L1, DNAAF9, TGM6, ZSWIM1, RGS22, SSTR4, RALGAPA2, SDK1, GDF5, PTPRT, RFC3, BTBD3, BPIFB3, TTLL9, ELMO2, LAMP1, ZNF707, PXMP4, RSPO4, KCNS2, POLR3F, GPR20, MYL9, MYO16, SNRPB, THBD, WFDC3, EMILIN3, TMC2, POLR2K, SLC13A3, CABLES2, WFDC5, ANKRD10, ACOT8, GDAP1, HM13, TUBGCP3, COX6C, IDH3B, VPS13B, RTEL1, DZANK1, ADISSP, XRN2, PSMF1, LIME1, ST3GAL1, RBBP8NL, RBL1, WFDC2, CD40, HS6ST3, ERICH5, REM1, SUN5, GDF6, NDRG1, TASP1, CSMD1, PCNA, FITM2, NKX2-2, INSM1, DEFB132, SLC45A4, ACSS1, YWHAB, GFRA4, CST9L, SLC35H1, SLC52A3, KHDRBS3, SLC32A1, RBCK1, TRMT6, ZBTB46, GSS, KIF3B, DDX27, PPP1R3D, KCNQ2, CCN4, ZNF133, SHLD1, CRLS1, GRTP1, SACK1C, PWWP2B, NALF1, CRNKL1, RAB5IF, MBNL2, FBXL3, TMEM230, SALL4, FASTKD5, BMP2, EBF4, DUSP15, ITPA, NDUFAF5, PSMA7, CDS2, ROMO1, SULF2, WFDC9, GMEB2, OTOR, TEX29, MATN4, PTDSS1, SLC24A3, DDRGK1, WFDC10B, SNAP25, NCOA6, NANP, MANBAL, SPACA7, TP53RK, ADA, SLCO4A1, CUL4A, HAO1, WFDC8, SIRPB1, NFS1, BCAS4, EEF1A2, PARD6B, FOXS1, MAPRE1, PET117, DTD1, XKR7, WFDC6, ZGPAT, APCDD1L, CSTL1, FABP4, SBSPON, CTSA, ACTR5, ANKEF1, GNAS, ERGIC3, TNFSF13B, PAK5, NKAIN4, DEFB124, FAM217B, VAPB, TUBB1, DACH1, PTPRA, C20orf173, SNX5, SCAND1, MATN2, FNDC11, SS18L1, ATP5F1E, MIMS2, NPEPL1, PCID2, STAU1, CST8, BPIFB4, SPO11, MCTS2, DLEU7, CLN5, NECAB3, ZFHX4, RNF19A, EYA2, PEX2, SIRPB2, FLRT3, HRH3, CST3, AZIN1, SNRPB2, ZNF217, MTG2, SYNDIG1, WFDC11, NAPRT, GGTLC1, KLHL38, COL20A1, CCM2L, ZNF343, CLYBL, VPS16, POFUT1, TOMM34, GNRH2, EPB41L1, TAF4, PANK2, OGFR, YWHAZ, ARHGEF7, HELZ2, ZNF706, NTSR1, SLAIN1, CD93, SEL1L2, PPP1R16B, BPIFA1, JPH2, SRXN1, ESF1, SLX4IP, SPATA2, UBR5, LSM14B, RBM38, ATP9A, CTSZ, ZNF337, UBE2W, PLTP, UBE2V1, BPIFB2, MAFB, ODF1, DEFB126, SLC23A2, BHLHE23, SMOX, C20orf144, NXT1, TGM3, BFSP1, ASXL1, CSE1L, TPX2, TP53INP2, PLAGL2, TTI1, SOX12, MYBL2, SCEL, TBC1D20, KIAA1755, RIN2, PHF20, CCDC85A, NSFL1C, ZMYND8, RAE1, MROH6, ZNF335, ACSS2, CDK5RAP1, ADRA1D, VSTM2L, CDH22, PDRG1, CHRAC1, CPNE1, FOXA2, R3HDML, AURKA, ACTL10, EDN3, RDH10, HCK, DEFB121, KCNG1, FERMT1, TIGD5, MTERF3, SAMHD1, NOP56, MGME1, OVOL2, PMEPA1, FAM209B, PRELID3B, YTHDF1, CST9, PAN3, MTDH, SPINT4, KCNB2, UBOX5, STAU2, UNCX, DLGAP4, MAVS, DHX35, FAM209A, FABP9, CFAP418, KLF10, PROKR2, PLCB4, SHISA6, ASIP, TFAP2C, KCNK9, BMP7, MTCL2, SPATA25, PTK6, ABHD13, PYGB, EPPIN-WFDC6, SLPI, CDH26, NEURL2, DEFB118, SGK2, RNF24, FAM135B, HNF4A, PLCB1, NIPAL2, C8orf48, GSDMD, SIRPG, PCED1A, GGT7, CRISPLD1, KCTD12, PCSK2, RAD21L1, TLDC2, RAB20, TEX15, LAPTM4B, CEP250, ZNF623, RRM2B, CST2, PEDS1, RAB22A, CST4, STK4, SEMG1, RALY, BANF2, DEFB129, OXT, ENTPD6, SLA, DEFB119, NAXD, TSPYL5, DOK5, ANKRD46, ID1, DEFB125, ASAP1, MROH8, LIG4, TCFL5, JPH1, SYCP2, SRMS, DENND3, CNBD2, BSPRY, EPPIN, NOL4L, NAPB, FHIT, TOP1, SEC23B, AVP, SRSF6, SIGLEC1, E2F1, PIGU, ZHX3, C20orf141, EEF1D, PAX1, LONRF1, NKX2-4, RBM12, TNNC2, ARFGAP1, PFDN4, PKIG, MYH7B, DBNDD2, EIF6, CHD6, FAM110A, DSTN, C20orf203, MC3R, STMN3, OSR2, HSF1, SNTA1, GTSF1L, CST1, DNMT3B, CSNK2A1, TMX4, BPIFA3, EIF2S2, MACROD2, NINL, ARFGEF2, RBBP9, ZNF341, MSC, TNFRSF6B, PLCG1, ADAM33, SEMG2, KIZ, COX4I2, SCRT2, GHRH, DLC1, STK35, MRPS28, SRC, PTK2, CHMP4B, ZNF334, BPI, SLC17A9, CASS4, MKKS, SIRPD, UQCRB, SDCBP2, CCN5, TRPA1, CENPB, LBP, KCNB1, MCM8, CST11, BPIFB1, OSBPL2, WFDC13, ISM1, TRPC4, NDUFAF6, ADRM1, MYCBP2, ADPRHL1, DOCK9, RNF114, NFATC2, RTF2, IFT52, AAR2, NELFCD, LPIN3, ATP11A, RIMS4, RIPOR3, RPL30, C20orf202, PI15, DEFB123, MAP1LC3A, CARS2, DEFB115, DPM1, BLCAP, ZSWIM3, DNTTIP1, CEBPB, KCNK15, NCOA3, ITCH, PTP4A3, FBXO43, TERF1, RPRD1B, TMEM74B, GLI4, BIRC7, RNASEH2B, PRNP, PI3, PROCR, SCP2D1, PTPN1, NCALD, DYNLRB1, SDC2, SIRPA, GZF1, B4GALT5, SPINT3, EDNRB, CTNNBL1, SNPH, PRND, SACK1D, PEDS1-UBE2V1, CPQ, SLC9A8, GID8, TTPAL, TRAPPC9, ADNP, CDH4, SNAI1, SLC2A4RG, COL9A3, PCK1, MMP9, PLEKHF2, PCIF1, ZNF831, CYP24A1, DEFB116, SNX21, TP53TG5, POP1, SLC4A11, RBPJL, ARFRP1, SYS1, ATRN, MRPS26, SERINC3, SGCZ, STK3, DEFB127, RRBP1, COL4A1, WFDC12, NNAT, PREX1, SPAG4
Column: pone.0092553.s001.xlsx-Table_S1-CNV-Unnamed_5
Caption: total samples. A full listing of all CNV gains and losses are included in **Table S1**  Full information on copy number variation profile of 64 colorectal cancer patients. (XLSX)  Click here for additional data file

Genes (590): RALGAPA2, PPP1R3E, MAP3K9, SERPINB1, AHCYL1, SLC37A3, AFAP1, PROCR, TUT1, CRLS1, HNRNPA2B1, RCOR1, TMEM203, LAPTM4B, RCC1, TTC19, FAM3D, ENOSF1, RRM1, CCDC125, DNAH5, INSIG1, COPS6, CEP192, KIAA1217, FERMT1, DNAJC15, ARF6, ACLY, SIGMAR1, APMAP, RB1, CAB39L, KIF14, ITM2B, COA1, HSP90AB1, TMX2, AMN1, MELK, CABLES1, SPATA2, ENY2, SMARCE1, SAT2, PIBF1, AFG3L2, COG6, KPNB1, PPP2R5C, POLR2K, COL1A1, ATP2C2, ALDH3A2, SPR, CHMP7, ZZEF1, RABGAP1, ZNF438, TSPAN18, CEP135, PHF11, BSCL2, PSMD9, SKAP2, SRSF9, CCDC25, NEB, APEX1, ZYG11B, ANLN, HMGN4, LRATD2, DNAJC18, NFS1, SART1, DDX56, ZKSCAN2, NIPSNAP2, CPSF3, AP2B1, ZNF286A, TAF9, DUSP4, DPPA2, LIMA1, USP14, ADRB2, DAP, TBC1D14, MVB12B, MRPL15, ASAP1, NFYA, SERPINB6, MON1B, ATP6V1B2, COBL, GSTO2, CHAT, OR1E2, CD276, TMEM230, AHCY, RIDA, IDH3B, ADCY8, FAT1, NXT1, TEX55, RALGAPA1, ANKEF1, SPTLC3, SEMA4C, PSMB5, CLYBL, GCNT7, RPL30, ACADVL, AFG1L, GPALPP1, ANGPT2, ARGLU1, PF4, NMT1, DENND10, VPS52, SNAP29, NTM, SLC39A7, NIPAL3, RNF123, PLTP, MYO1E, COTL1, CLBA1, CALM1, CBY2, UNC5CL, CCDC85A, WDR7, RTF1, RAB6B, MRPL13, MED11, KY, AKR1C4, PCID2, RAB14, SUSD4, PRKN, TMED4, ATP6V1E1, DNAJC28, OC90, SLCO1C1, RRBP1, JAG1, CSNK2A1, METTL4, RDH11, RAB10, ATG10, GZF1, KIF26B, CXCL13, GOSR2, PFDN4, PON3, DDX21, PLBD1, NOL10, DSCC1, RIN2, NUDT21, PAFAH1B1, SEC23B, SAMM50, DUSP22, TMED8, STYXL1, HSPA4, MESD, ASAP2, NPTN, FHIT, CDC6, TLL2, PIH1D2, CCDC144A, UBAC2, GSR, PPP4R3A, FAM217B, ADAM9, KCNC1, PDXDC1, RNF4, TEX264, TRIM13, MOCS3, HFE, SEC13, DPPA4, EIF4A1, CASR, FDXACB1, NSF, PTP4A2, C8orf76, YWHAQ, EXOC4, MED30, RNASEH2B, H3-5, EIF3L, GSTZ1, COPS3, CCT3, ALDH9A1, MYOF, NAT1, HIRIP3, SLX4IP, RCBTB1, SYTL3, C11orf65, TESK1, ANKRD10, VPS13D, NPRL2, ANO4, RASSF3, CDK7, P4HTM, USP53, MTMR14, TMEM14C, IMPG2, SPTSSA, MSH2, STPG2, ERI1, MCM8, PSPC1, CLSPN, AP4S1, MYO16, KLF10, EPB41L5, DNAJC2, CLSTN2, HSP90AA1, CRNKL1, SAMD15, CHID1, ZP3, MIB1, RASGRF2, APOL4, SRP54, XBP1, PTGS1, KATNB1, PGM2, NCK1, SLC71A2, MKKS, NKAIN3, ATXN7L3, ZFYVE26, TRIM44, MLEC, DDC, KIR2DL3, MAPK7, UGGT2, HMGB1, POFUT3, UBE2D4, KRT18, NINL, SNX5, TLCD3A, CCT6A, CD2AP, PAX3, PYM1, NPR3, ELP3, PARP15, UNC13B, PRPSAP2, CUL2, GORASP1, MRPS18B, ASAH1, BDH1, MRM2, WDR25, CPSF2, VCP, FARS2, THEM4, MGME1, TGDS, WDR47, OR13A1, BTBD3, IQGAP3, TCF19, RBM18, FASTKD5, UBXN4, ABCD4, CACNG4, CDR2, UBE2C, AKT1, ANXA4, TBC1D31, UTP25, INO80, CDC27, DHRS4L2, EFCAB11, CEP76, CDYL, ITCH, DENND2B, ARHGAP12, RIPK1, IQCK, TPPP3, ATXN7L1, CHN2, PPP2R5D, RALBP1, PHF10, HMGXB4, CCAR2, MARVELD2, TRUB2, SH3TC2, COG4, SELENOI, ACTR5, ALDH6A1, NPEPPS, ANGPTL2, RSL1D1, POMP, TRAF3, YIF1A, POTEM, OCLN, ENDOG, ADAP1, KIF16B, ARRDC4, SLCO1A2, EOMES, SDHA, OR10G8, EFTUD2, FGFR2, RETNLB, UBE2T, HSDL1, RNF41, CASP3, ABI1, NCOA5, DAB2IP, LYRM1, DMXL1, RBL1, PCNA, USP42, CNOT6, RNF167, ZNF726, MTIF3, PTMA, PANK2, TOR1A, BACE2, TAPBP, ADAM32, TRAP1, CYRIB, PSMF1, TPX2, PDGFA, USP5, WDR89, GINS1, TTC29, FEZ2, NIPA2, BLTP3A, ZNF92, SCEL, SRR, RARRES1, C1R, DGAT2, CRK, AASDH, TBC1D20, BNIP3L, TTC9, OGFOD1, SPIN1, DDX1, NHLRC3, NRP1, STRC, BEND7, E2F5, DCTN6, SCO1, ZBED5, SLC22A23, KLHL2, IFT27, PPTC7, ACBD5, RBM17, L1TD1, PTDSS1, OR51T1, TRPM3, H4C1, LAPTM4A, STX1B, DDX4, MIMS2, CES2, MFHAS1, CLDN23, TASP1, AMFR, TCF12, TPT1, DNAJC14, KCTD4, SUMF2, SF3B3, SLC25A20, UBE2K, ATRN, INTS10, DHX15, POP1, KLF3, MDH2, UFD1, PAOX, TRIB1, PPP1R16B, EDEM2, FBXO21, ASRGL1, ZNF7, FDCSP, DOCK5, MBTPS1, IMPA2, PARG, CSTA, DNAJC7, GTF3A, JAGN1, CDRT4, RAD23B, CDS2, TG, TNKS, LACC1, CPPED1, TSEN54, SETD3, LETMD1, LACTB, SH2D2A, PIK3AP1, CAPG, TAS2R7, TGIF1, TMED6, GPN2, TM4SF5, FNTA, LPIN1, TRIP11, SARAF, EIF4A3, HMGN2, NMRK1, COQ5, CDK5RAP1, SMAGP, IFT38, GLOD4, NELFCD, GDI2, TTI2, MSRA, PBRM1, ERLIN2, PLEKHB2, TMEM186, LCMT1, MYC, NMBR, CCNK, EIF3I, UBR2, OR2H1, ZNF221, SCN4B, SEH1L, MAP2K5, POLR2G, AOAH, CLIC4, RBM48, ADAM29, CDC5L, GPR156, PDIA6, AFAP1L2, MTO1, UBE2G1, N4BP2L2, IMPACT, PIK3R3, CYB5D2, KREMEN1, MLXIP, CCNB1, CTSB, XYLB, NSFL1C, MTERF3, UBR1, MED4, HS6ST3, SMOC2, ARHGEF28, ST13, GRM8, AIMP2, MUC17, ABCF2, CINP, C2, NUP93, PITPNM3, PXDN, TBX18, LRRC8C, LSM5, FREM2, DDX52, ATL3, APEH, DNAL1, SPAG1, MCM7, FEN1, ACOT13, TAF12, GREB1L, TRAPPC9, ASIC2, SEZ6L, DDRGK1, BAG5, SELENOV, CDC42SE2, PSMC1, PUS7, RNF130, ANKRD13A, GATC, LEPROTL1, POLB, TUBGCP5
Column: pone.0092553.s004.xlsx-Table_S4-Correlation-Unnamed_3
Caption: the correlated genes with their Pearson's correlation and p values, can be viewed in **Table S4**  Full list of sub-analysis between CNV and gene expression of 15 paired subset colorectal cancer patients. (XLSX)  Click here for additional data file

Paper: PMC3973632
